Source: Rummagene, which extracts columns of genes from supplementary tables. Genes are given as human symbols even where the study used another organism, and not in the table's order.

Genes (5): C6 C4A C2 C5 C3
Column: main.nxml--Component
Caption: C1C2C3C4C5C6

Paper: PMC9425487
